Paper: PMC4060461
Source: Rummagene, which extracts columns of genes from supplementary tables. Genes are given as human symbols even where the study used another organism, and not in the table's order.

Column: ar4245.nxml--Variable
Genes (5): CCR6, CD19, CD4, CD8A, IL3RA
